Gene lists read by software from the paper's tables and supplementary files (Rummagene). Names were converted to human gene symbols, whatever the organism studied; row order is not kept.

Genes (173): OCLN, RGS8, HSPA1B, RNF41, ESAM, GPX3, NPY2R, RGS20, CACNG5, GDA, RGS4, VEGFA, GSTP1, RAMP3, FLT1, GHR, HSPA1L, MYL11, PRKCE, LPAR1, AGAP2, FGF1, PIK3R2, JUNB, GRIA1, CHRM2, GGCT, ALOX15, IL1R2, CACNB3, AMPD3, CBLB, MKNK1, XDH, RRAS2, PDE1A, GABRA4, RGS2, GABRD, FGFR1, DNM3, MYL6B, PDGFA, SSTR3, GNG13, GNAL, TGFB2, MYH9, GNA11, SSTR1, SSTR4, GABRB2, SLC17A7, GSTK1, PECAM1, DUSP5, CHRM4, CYTH3, COL1A1, IQUB, PIP5K1A, CACNA2D2, RGS3, COL11A2, PIK3CD, PYGL, DUSP15, FOS, SIPA1, CCL11, GNA14, PXN, RGS5, NR4A1, BID, TGFBR2, MYL6, MCHR1, PTK2B, PTGS2, STMN1, GABRB3, VIPR2, PF4, COL5A2, LAMC1, ERBB3, MAPK12, RGS16, GNG8, RAP2B, JAK2, FN1, DUSP6, CD34, GPSM1, GSTM5, ADRA1D, RRM2B, CNTN2, VWF, SOCS4, ACTN1, GNB4, GPX7, PDGFB, CHRNA7, PRKCD, ARHGEF3, GRIA4, PLCB4, MYH11, APBA3, PIP5K1B, CD38, TFRC, SPP1, VPS37B, CHRM1, HTR1A, EDNRB, SLC8A3, FUS, CCL2, DUSP4, CTSL, CCND2, COL4A1, GADD45B, STX1A, COL1A2, GRM4, SOCS2, STK3, MAP3K3, MGST1, NFKBIA, GNA13, GSTA4, CALCRL, CLDN2, CACNB1, SIPA1L3, IFNGR1, LTC4S, MAP3K11, GNG7, ADIPOQ, BAIAP2, GUCY1A2, MAS1, CACNA1E, VAMP8, RGS12, FURIN, CFL2, COL3A1, CLDN5, HSPB1, HSPA1A, CACNA1G, F11R, ELMO1, MAP2K3, CAMK2A, SLC17A6, ITPKA, CXCL12, DUSP22, SHC3, CD36, MYLK, ADRA1B
Column: mmc6.xlsx-Sheet1-Unnamed_5
Caption: day 3 and 7 data sets (Supplemental Figs. 1 & 2; Supplemental Table 4, **Supplemental Table 5**)  Supplemental Table 5List of Panther and KEGG pathways significantly enriched from differentially expressed genes at day 7; post Hypobaric Hypoxia, in Hippocampus. The differentially expressed genes at Day 7 post HH, in Hippocampus, were subjected to analysis employing DAVID Bioinformatics resource and list of Panther and KEGG pathways significantly enriched from this data set along with Gene count, percentage, p-Value, Gene Symbols and respective Fold Change (Log2 values) is represented

Genes (177): PLCB4, FGA, CALCRL, ENPP7, C2, ASAH2, CCL1, HRH3, RET, GNA14, CCL28, SLC17A1, FMO1, IQUB, PKN3, HDC, LEF1, ADCY7, TFPI, KDR, COL14A1, FN1, GPX2, COL11A1, IL7R, HS3ST3A1, COL13A1, EDNRB, CXCL2, HNF4A, RND1, OPRM1, VEGFA, WNT9B, DRD4, SLC17A6, TH, GP1BA, FRMD4A, P2RX4, OPRL1, CSF3, FMO4, NTSR1, ATP2B4, PLA2G2A, COL4A1, ITGA10, FMO2, PRKCD, CHAD, INMT, SPP1, LAMA1, ABL1, HPSE, CCL7, EDN1, NEU4, F13A1, ENPEP, CACNG4, CPA3, PHKB, NKX6-1, CD38, F2RL1, GPX3, S1PR5, GRIA2, GLA, CCL11, NOS3, LPAR3, UTS2R, MITF, ELMO2, CALCR, SHC4, MNX1, MASP1, THBD, STX3, PLN, SHANK1, GLB1, FZD2, PIK3R3, SLC18A2, SERPINE1, PF4, CACNA1B, MME, CD34, EPB41, HTR2B, ARFGAP2, HNF1A, KCNK9, ITGB2, PRKG2, WNT6, AGMAT, C6, PDGFC, PLCG2, SLC1A6, ACTG1, GGT5, CXCL13, NOS2, ADORA2A, CCL25, COL3A1, FLT1, TNNC2, PLA2G4E, PRODH, GRIN3B, PTH2R, CD36, GOT1, FMO5, C4BPB, TPH1, GNB5, GRAP, HTR2A, ADCY6, LAMC3, CAMK2D, HPSE2, OPRK1, PLPP1, ATP2A3, CYP4A11, IL1R2, CMA1, F2, STAT5B, GPSM1, DAO, PLAT, COL17A1, LIMS1, ITGA4, HRH4, PTGER2, MAP3K1, ACER2, ANPEP, ACE, NEU2, PARVB, SLC6A3, ITGB3, WNT2, RYR1, CREBBP, ALOX15, VWF, PREX1, CXCL11, ADRB1, P2RX2, GABRE, SAT1, ACY1, ADCYAP1R1, HYAL1, DRD2, ADRA2A, VEGFB, HTR5A, ONECUT1, HNF4G, COL1A2
Column: mmc5.xlsx-Sheet1-Unnamed_5
Caption: up only in day 3 and 7 data sets (Supplemental Figs. 1 & 2; **Supplemental Table 4**)  Supplemental Table 4List of Panther and KEGG pathways significantly enriched from differentially expressed genes at day 3; post Hypobaric Hypoxia, in Hippocampus. The differentially expressed genes at Day 3 post HH, in Hippocampus, were subjected to analysis employing DAVID Bioinformatics resource and list of Panther and KEGG pathways significantly enriched from this data set along with Gene count, percentage, p-Value, Gene Symbols and respective Fold Change (Log2 values) is represented

Paper: PMC4856789
